Paper: PMC2248205
Gene lists read by software from the paper's tables and supplementary files (Rummagene). Names were converted to human gene symbols, whatever the organism studied; row order is not kept.

Column: 1471-2156-9-6.nxml--Gene
Caption: the literature and found 36 SNPs with rs numbers reported as associated with longevity [38-**4**]  List of SNPs that were found associated with exceptional longevity in different studies, and results based on the analysis of pooled DNA samplesGeneKDRMTPPPP3CAXRCC4HFEMICAHSPA1LIL6PON1NOS3PURGWRNIL18APOA4CD44KLXRCC3MT1ACETPVTNACEINSRXRCC1
Genes (18): TOX, ASS1, PEX7, SMAD6, IL20RA, AQP9, IL3, CSF3, OTUD7A, PDE7B, MYB, EYA4, HBG2, SMAD3, MAP3K5, IL1B, MAP2K1, MAP7

Column: 1471-2156-9-6.nxml--Unnamed_3
Genes (22): KL, KDR, PPP3CA, IL6, VTN, XRCC1, NOS3, PURG, MICA, XRCC4, HSPA1L, INSR, IL18, APOA4, CETP, XRCC3, WRN, ACE, MT1A, PON1, HFE, CD44
